Paper: PMC10894237 (part 16 of 23)
Gene lists read by software from the paper's tables and supplementary files (Rummagene). Names were converted to human gene symbols, whatever the organism studied; row order is not kept.

Column: 41467_2024_45902_MOESM10_ESM.xlsx-Tab3_GSEA_GMT_Gene_Set-Unnamed_269
Genes (76): WNT2, KLHDC7A, GEMIN6, COQ4, OLFML2A, IKZF2, FES, SIAE, HNRNPH3, MAP3K6, EFHC1, NPR3, ANXA5, CHCHD2, MAP3K20, TYRO3, PRAM1, TAP1, NDUFS3, TMPO, ITGAV, PPIH, PHKA1, SERP1, RASSF3, FEN1, BCOR, EDIL3, FLNC, PTGES, VTI1B, B4GALT2, DBF4, GSTM4, ARL1, CUL1, PEX13, FIBP, GSTA2, SENP5, CILP, MT2A, SINHCAF, PLIN2, GJB3, SLC48A1, IFNW1, PRMT3, CANX, RFC2, STC1, TESK2, PRR11, CDC14B, DNAJB1, LSM2, TRIM3, NAA10, GML, IFIT3, PADI4, GLDC, OXCT2, DYNC1I1, LRRN1, TOR3A, KIFC1, PAGR1, MIEF1, CTDSP2, SLFN5, SSX4, RNF111, DDX20, FGF7, FAM234B

Column: 41467_2024_45902_MOESM10_ESM.xlsx-Tab3_GSEA_GMT_Gene_Set-Unnamed_270
Genes (76): UNC45A, TBC1D31, STX12, ITGB5, SERPINF2, SIGIRR, IMPDH1, POLR1D, IL12B, IQGAP1, SLC2A8, CPD, ANXA2, PDK1, TPM2, PSMC3IP, TRIM22, CISD1, PCLAF, GAMT, CCNA2, ZMIZ1, RGS16, GJB5, DHCR7, LSM7, MED20, ELOVL2, DTYMK, GSTO1, SCO1, GOLGA6L2, RNF38, SKI, YPEL5, CD101, BAIAP2, ITSN1, PRRC2B, MSH5, SLC9D1, HJURP, PLIN2, UHMK1, GRK2, PRF1, CHCHD4, OXTR, RHOB, PRLHR, RPS12, NXT2, SPPL2B, COQ5, GOLGA6B, AGTR2, APLP2, ZNF511, RNF139, NPTX2, LPAR4, IL11, CAMTA1, MSRB3, CORO6, CUL3, GEN1, PIP4K2B, MOCS3, SMAD6, CHRNA5, MORF4L2, CGNL1, SBF2, ZNF430, DDX6

Column: 41467_2024_45902_MOESM10_ESM.xlsx-Tab3_GSEA_GMT_Gene_Set-Unnamed_271
Genes (75): IFT122, RGPD5, BCL10, HOXA3, TBX1, SIPA1L1, WDR43, ZNF217, ULK1, NCKAP5L, PSMB1, PCLAF, CDKN1C, EIF4H, C1GALT1, RAB9A, CWF19L2, SHMT1, SERPINI1, KCNK3, CCM2, ICMT, GOT1L1, EHD1, EMC1, RNF5, MOB3B, PDE6A, COX10, PLIN2, IL13, PLA2G3, SMARCA2, CCNE1, LLPH, APP, CHD4, SCN7A, GSX2, FGF8, GLRX, PROX2, LOXL1, SKA2, SLC20A1, TBR1, GLDC, COMMD10, FARP1, PSMG1, OGN, LIG4, TGFBR3, GFM1, NPY1R, CASP7, STARD7, LUC7L3, WWP1, CYP46A1, PRKAR2B, IL18R1, CCNG2, TNFRSF9, TMED10, HOMER2, DPPA2, TRIB3, SETD5, GSTT1, ATRN, PABPN1, FGFR2, ELMO1, HEATR9

Column: 41467_2024_45902_MOESM10_ESM.xlsx-Tab3_GSEA_GMT_Gene_Set-Unnamed_272
Genes (75): NAGS, SMOX, JUNB, DR1, VRK1, GYG2, COX11, PSMB3, PLXND1, H2BC21, TSPAN6, HK1, ABLIM1, ZNHIT1, PTP4A1, GMFB, SLC1A4, CAND1, LARS1, UTP3, MYL2, MAD2L1, MCM4, ATF3, ARSB, CST3, IL1A, ZIC5, TTK, PRKAR1A, CPN2, PSMG3, GABRG2, NFKBIE, SPRY4, GPR101, PSMD13, C1orf105, ABCA7, NEFH, TYK2, NELL1, STK36, PILRA, SULF2, PAX5, ANKRD10, IL17A, ZCCHC3, SETD3, ALDH6A1, CHEK1, PPP1R3B, NR0B1, POLD3, CSF1, PLXNA1, CPEB3, GFOD1, FARS2, GRIK3, RNGTT, XIAP, TAP2, LGR5, MAP3K8, GM2A, VANGL1, BTAF1, ACKR3, TMEM126B, SLC7A5, RHEB, PDCD6, ZBTB10

Column: 41467_2024_45902_MOESM10_ESM.xlsx-Tab3_GSEA_GMT_Gene_Set-Unnamed_273
Genes (74): RNF103, NOS1, XYLT2, LRRC47, NDC80, USP46, KPNA5, EGR4, RAB3IP, GNA12, ZNF71, SGO2, ESPL1, SPSB4, AHNAK, PSRC1, SLC43A3, CHERP, CAVIN3, RHOBTB3, KIF1B, PSTPIP1, PRRC2B, SRSF2, GYPC, FBN2, SCAMP5, CPD, MAGOH, NCEH1, PLXNB3, SLC31A1, ABCC8, CENPA, ZDHHC9, POLE, VRK2, CEP70, DPYD, LAT2, BPTF, COX15, PTPN13, PPFIA4, IL1B, IL17F, TMEM191B, ZNHIT2, TPST1, CHDH, FOXM1, PRKRA, USP13, ABCC12, MTHFD2, TAX1BP1, NR2F1, LIMD2, COCH, PSMB4, CTSH, SNAPC4, RRAGA, SLC16A1, APLP2, CYB5B, STK10, SRSF10, ZBTB38, GGA2, TBCD, RTN2, PLXNB1, TFPI

Column: 41467_2024_45902_MOESM10_ESM.xlsx-Tab3_GSEA_GMT_Gene_Set-Unnamed_274
Genes (74): SLC35E3, SMAD5, LIMCH1, BAG1, TMED2, CHMP1A, PSMD7, RIMS3, CHRDL2, PUM1, SLC4A11, MICAL3, STK32B, PTAFR, FMR1, RRAGD, SMG6, EWSR1, ETV5, PM20D2, GPR119, SOX4, ZNF280B, MDFI, ATP5MJ, YES1, COX7C, ABRACL, ENSA, COX17, SLC2A4RG, ASTN2, NR3C2, SPARC, IL38, CCDC13, TIMP2, UCHL5, IL33R, TRAPPC11, MMP19, PTGER4, SCHIP1, DIMT1, WNK1, GNAQ, PORCN, RNF144B, KPNA4, KRTAP13-1, CNOT2, PDIA4, ST7, G2E3, ZNF385B, SELENOP, ZNF275, BARX1, TNPO1, HAGHL, SLC38A6, NLGN4X, COX14, SCLY, DNAAF11, TMEM8B, SLC9A1, GGCT, GOSR1, MAK16, KIF23, SH3RF1, VEGFA, RHOB

Column: 41467_2024_45902_MOESM10_ESM.xlsx-Tab3_GSEA_GMT_Gene_Set-Unnamed_275
Genes (76): SUPT16H, RMI1, EFNA5, HSD17B12, MREG, MAFG, PTGS1, NDUFA12, RPL17, SLC39A8, ASCL2, ADGRG7, SLC6A1, CASP1, NOAZFP, TLCD1, PSMD3, NDUFC2, WDR37, RPS14, C1orf122, COX5B, GHITM, AUH, SMAP1, QKI, FBXO22, GOLGA7, UTP18, SH3YL1, SLC12A8, IL13RA1, IRAK1, IL21, STK25, CUTA, TNFSF14, YKT6, PTGES3, TULP4, WNK2, LY6E, SPARC, R3HDM1, SLC29A2, RAB5B, PPFIBP1, H1-5, CERS2, UBXN2A, CSF2RB, PTPN12, GNB1, KCNN3, DLGAP5, CLIP1, PNRC1, IL20RB, TFAM, GAS6, LRWD1, DAPK3, WDFY3, IGDCC4, PEDS1, SORBS2, EPHA2, LGALS13, HEY1, KLHL23, DSCAM, BYSL, LGR5, NRCAM, ASF1B, CHMP2A

Column: 41467_2024_45902_MOESM10_ESM.xlsx-Tab3_GSEA_GMT_Gene_Set-Unnamed_276
Genes (75): CHST15, WRNIP1, GORASP2, LCORL, ZFP36L1, IDH2, COX6B1, RUMY1, USP16, CHMP3, RYR3, PYHIN1, KLHDC7B, WNK3, CCT8, DCC, MRLN, LOXL3, ZFC3H1, GPR139, PLEC, SPARCL1, RNGTT, C4orf46, WDFY1, RAB11FIP5, MAPKAPK3, PDLIM3, MCC, GINS4, H4C11, IL22, ALCAM, TNF, PTPDC1, IL32, IL2RG, PPP2R2D, RPL11, ORMDL1, BCL3, SLAMF7, SP110, QKI, KRIT1, GLI4, ANKRA2, MSANTD1, YPEL5, PLOD2, UBE2J1, ZG16B, HES6, ISG15, AKAP9, CYB5A, PARPBP, SLC7A1, MXI1, SYNC, MARS2, GPI, SNRNP200, GNB4, PODXL2, FAM216A, PLAC1, SIDT2, TTC9B, ANLN, NRK, DEF8, CELF1, CSPG5, NCAPH2

Column: 41467_2024_45902_MOESM10_ESM.xlsx-Tab3_GSEA_GMT_Gene_Set-Unnamed_277
Genes (78): FGFR3, ATF5, PTPN11, CREBBP, SLCO4A1, GLIPR1, HHIP, IL4I1, ANKRD46, ASCC3, RAB5C, EZH1, UBE2G1, BCL6, EPHX2, MYOM3, RFC3, PLPPR5, SPHK1, NECAP2, SPOCK3, SLC66A1, TM2D3, DOK1, SAMD4A, H4C3, TBC1D15, SLC22A4, EIF4G3, PCNX1, IL25, MGRN1, ITGA7, SLC11A2, RNF144A, MPL, HNRNPL, MYL2, CYB5B, FARP2, NT5DC1, PKIA, FEN1, SRSF8, MSH5, ZNF267, HACD1, CTBP2, COX7B, BOP1, CHMP4B, POPDC3, BCL2L1, HEY1, SKIC3, MPHOSPH6, H2AC13, ADCY4, GEM, RMND5B, MAD1L1, NAA40, LSP1, VCL, GASK1B, ADGRD2, WNK4, PYROXD2, MASTL, TKT, DLGAP5, BAD, NOG, CEACAM3, POLE3, RPS6KA3, GNL1, FAM20C

Column: 41467_2024_45902_MOESM10_ESM.xlsx-Tab3_GSEA_GMT_Gene_Set-Unnamed_278
Genes (76): KCNN4, CHMP5, FASN, IL26, GLP1R, FCHO2, SLCO4A1, ANKRD50, EIF3B, SLC22A12, MAGT1, MCM3, ADGRA2, RRM2, ZNF280C, POLE, SPSB3, GPR148, PHGDH, P4HTM, EYA2, SEPTIN4, GINS1, MLEC, MTA2, NCOA3, PLXNC1, RAB27B, CAVIN1, APOBEC4, PTPN9, TPT1, GTF3A, CD4, H2AC13, CD180, HEY2, COQ8A, ATP23, PARP14, TRHDE, SCARB2, C1orf21, LMCD1, KPNB1, SHROOM4, TBC1D2B, TPM2, RAD50, MAPK8, VRTN, COX7C, PPARA, PIMREG, PRIM2, PRKAA1, SATB2, GLRX, ELAVL2, CYB5R4, APLP2, DYNLL2, ICOSLG, BID, NTNG1, FANCG, RIPOR3, EOMES, ADAMTS19, TNFRSF12A, GTF3C6, STAT2, NDFIP1, IRAK1, NOC2L, IL6

Column: 41467_2024_45902_MOESM10_ESM.xlsx-Tab3_GSEA_GMT_Gene_Set-Unnamed_279
Genes (76): SPTAN1, DLX2, CLIC1, MCM3AP, SCAMP1, GPR151, GPR39, DKK2, CPSF2, ZNF721, EDIL3, SLC24A1, MYO18A, PSKH1, SCRT1, SLC44A2, SLC25A33, SUMF1, SLC7A5, CAP1, WSB1, REEP6, SMS, SEMA3A, ATXN7L3B, ISYNA1, SRPX, CDC50A, SAMD14, MED28, TCFL5, SULF1, GATA4, VHL, CYCS, RUNDC3B, FAM81A, USP12, TNNC1, ZSWIM4, IL3, RBMS1, EVA1C, CDC6, ZC3HAV1, BIK, NEK8, RIDA, PIP4P1, ELAVL2, RAD54B, ARSD, RAB3C, NTRK1, PSIP1, ARL6IP1, BTN2A2, PRSS53, RBM33, EZH2, MPHOSPH9, PPFIBP1, BLNK, SLC39A7, IL6ST, TSPAN13, GLRX2, KLHL34, SLC38A2, SNRPG, PNO1, WDR76, MAP3K20, PVR, CHMP6, DPYSL4

Column: 41467_2024_45902_MOESM10_ESM.xlsx-Tab3_GSEA_GMT_Gene_Set-Unnamed_280
Genes (74): SRGAP1, ZNF568, ASPHD2, HSP90AA1, FAM168B, RIN3, MATR3, POP7, PRDM8, NPIPB5, SEC62, LRPAP1, GPR152, DEGS1, PTGR1, TMEM267, KPNA3, SLC25A36, MCM4, FBXO5, CHMP7, HEATR5A, WARS1, SDCBP, CD44, GLRX3, UBE2E3, ACTL8, MSRB1, SYT1, HMCN1, RAD54L2, IL31, RETNLB, GPSM1, CAVIN1, KCNA3, CYP4F22, PXK, RPS10, ITGA3, GATB, ARHGEF4, FBXO32, RFTN1, TFAP2E, CAT, RIF1, RAB6B, SOCS2, UQCR10, TRIM48, SPAG17, PFKP, IL7R, CYP26A1, DNM3, SLC33A2, SLC25A29, PHLPP2, ITGA7, EML1, NUDT11, SH3BGRL3, HUNK, H3C2, ZNF76, E2F1, MGAM, RBBP8, CPSF3, PLEC, GUCY1A1, CTSH

Column: 41467_2024_45902_MOESM10_ESM.xlsx-Tab3_GSEA_GMT_Gene_Set-Unnamed_281
Genes (76): HMGCR, IFT20, DAAM2, FOSB, CD55, SYT2, SRF, MCM5, B4GALNT4, SESN1, PREP, GRB2, PPFIBP1, AP3D1, MYCN, RAE1, HSPD1, PAEP, DYNLT3, SPPL2B, ODF2L, SRPK1, IL36A, HMG20B, GLS, NATD1, DTL, DACH1, TNFSF13B, GNL3L, PRKD1, PBK, CAP2, PNRC1, CXCL8, PYCR1, ATRN, TRIB3, SLC1A2, ZMYND11, LIMA1, PCBP2, MAZ, CHORDC1, LIFR, AMZ2, SORL1, SLC2A1, ZP3, NNMT, TCN1, NFKBIE, ERGIC1, HERPUD2, KLF3, GBE1, CPSF6, MYH3, TCF3, RPL30, ELAVL1, PTGS2, SRRM2, LTA4H, GPR26, HSPB3, RPL5, PLXND1, LIN7A, SELENOW, L1CAM, FZD2, CYTH4, RPLP1, CCND2, PLAAT4

Column: 41467_2024_45902_MOESM10_ESM.xlsx-Tab3_GSEA_GMT_Gene_Set-Unnamed_282
Genes (74): CHCHD3, C1QTNF1, GTF2I, GMNN, SLC33A1, CD8A, DAB1, PDGFC, SNX2, IGFBP5, FBXO9, ITGA6, BTG2, HLA-DRB1, COL11A2, SRSF4, IL36B, H1-3, STAT2, HLA-DRA, ENG, CHRDL1, PPAT, WRN, PRSS35, PRKCA, FOXP1, ING2, MAD2L1, PTK2, GPR31, SERINC3, SLC35A5, RANBP2, PIP4P2, GEM, ROCK2, DDX17, IL1A, RASGRP4, FBXO16, ADAMTS1, GLCCI1, UBE2V2, SLC26A3, CHTF18, SOX21, UBL7, CRCP, HMGCR, RNMT, PINK1, BMP5, NTS, ECPAS, GSTM4, OLFM3, DTX3L, IGFBP4, ADM, OCIAD1, TMEFF1, ATF3, STOX2, NPAS1, ANKRD52, HAGHL, ZNF711, RAD18, MCM7, RPS5, MAPK8IP3, HACL1, SLC12A8

Column: 41467_2024_45902_MOESM10_ESM.xlsx-Tab3_GSEA_GMT_Gene_Set-Unnamed_283
Genes (70): RASSF3, SGK3, HPGD, MCM10, BAIAP3, PRR11, DARS1, PDCD2, GINS1, SH2B3, MCF2, INHBA, MTUS2, DHX40, PORCN, EPB41L3, CHTF8, SLC7A7, GAL3ST1, BLK, GPR32, TCEAL3, FSTL1, ABCF2, ZNF317, H2AC25, PTPRK, SLC17A5, IPO8, TMTC3, RAD51C, FUT1, NUF2, RNF41, GTF3C4, ZNF564, HLA-DRA, IL36RN, ASS1, INPP5A, IQGAP2, RAVER1, RAI14, FOXO1, CSMD3, CAP1, MDN1, TSPAN6, KLF7, PKP4, NKAIN4, IL21R, SMARCA2, SYVN1, CREBBP, RPUSD1, GYG1, SGPL1, ATXN1, NFE2L2, SLC35E1, SULF2, MYOT, PDZD2, GABRR2, GNAO1, OLFML3, EVI2B, SOX9, PPM1H

Column: 41467_2024_45902_MOESM10_ESM.xlsx-Tab3_GSEA_GMT_Gene_Set-Unnamed_284
Genes (70): RBL1, SPOCK2, NKTR, CRLS1, MED11, POLR3G, MCC, TAGLN, SPAG9, GPR45, FGFRL1, SLC39A8, INHBE, PRDM14, IL9, RBP4, C5orf15, IL17RD, PEX11B, OMA1, ALPG, CHTOP, SKA2, RNF144B, DARS2, SDCBP2, NANOS1, VEGFC, BCAT1, NOP56, OPCML, PSEN2, APOD, CNR1, SH3GLB1, RANBP1, FBL, PTPRK, HPS1, RAPH1, CXCL8, EGR2, SUPT5H, ARSJ, TRIM38, SH3KBP1, PTPN7, SPC25, IRAG2, PLPP5, DGKG, MYL4, DUSP4, GTPBP3, SLC18B1, POGLUT3, ITPK1, RBM20, ITGA3, DUSP6, KHDRBS3, SNX29, RPN2, GNL2, C9orf85, SPSB4, SMAD9, CACNA1G, CCR7, SNTA1

Column: 41467_2024_45902_MOESM10_ESM.xlsx-Tab3_GSEA_GMT_Gene_Set-Unnamed_285
Genes (69): DBF4, RETN, TANC2, STMN1, FCRLA, TMEM41B, EWSR1, OPN3, GPR50, RANGAP1, CHD4, GREB1, ATAD2, HPS4, GNPDA1, PPP2R3A, INS, CASTOR2, WNT11, PKD2, POLR2L, SIGLEC8, PPARA, CXCL8, MINDY3, MMP9, GULP1, PRDX6, SLC38A9, TFAP2A, IRAK1, RTN4IP1, SPART, POC1B, AMOTL2, SPNS2, SHOC2, TMCO4, DNMT3A, GDF5, SLC5A6, ATP2C2, CDK16, RBM17, IRAK2, FBXO21, ACOX1, RBM27, H3-3B, ASTN2, AKIRIN2, XRCC2, CIAO1, PABPN1, MED12, TAF15, INTS13, H1-0, PCSK5, TFRC, BBS5, CIRBP, PTPRG, CREB3L4, GTF2A1, ATG16L2, CRNKL1, IFI27L2, DEPP1

Column: 41467_2024_45902_MOESM10_ESM.xlsx-Tab3_GSEA_GMT_Gene_Set-Unnamed_286
Genes (71): PTPRS, MBD5, CLDN11, HNRNPD, FLCN, SKAP2, INSL5, PLK1, RBM33, CSTF3, VOPP1, GOLM1, TUFT1, BACH1, DET1, CCNB2, CBFB, KCTD12, MED6, PADI2, MED18, SCAF11, PRPH, HOMER2, TLX1, IRF1, RFESD, JAK2, SLC25A32, CYTIP, TMEM237, PTPN12, H1-0, SET, SPATA45, PRR13, ERAP1, DTX1, SREBF1, DBNDD1, CEP83, GNPAT, GAB1, PPP1CC, NCS1, RBM22, UBA2, ZRANB1, SLC24A3, CIAPIN1, HRK, ZNF77, CD300LF, GRID1, CRYL1, GRIN2B, ENTPD4, CUEDC2, KPNA2, SLTM, IFT25, CSDE1, TBC1D22A, SP5, SLC8A1, TMEM258, CHD6, PAX5, GPR52, KLHDC2, RAB31

Column: 41467_2024_45902_MOESM10_ESM.xlsx-Tab3_GSEA_GMT_Gene_Set-Unnamed_287
Genes (69): TCF7L2, OBSL1, CINP, TXNDC11, PURB, MIS18A, RTN3, HDAC4, GPR78, TESMIN, ANO10, PAG1, SRGN, SREBF1, INSL6, NAB1, XRN1, CSE1L, COQ8B, SMC4, HYAL2, DDX3Y, RGS1, SNRNP40, DLX4, PRXL2B, NR1H2, TMEM144, MOXD1, TYROBP, SKP1, PPP4R2, MYOD1, GSK3B, ZNRF1, TRIP6, DAAM1, RBBP6, IRS1, POU4F1, SLC26A4, SCIN, REL, RBM24, GOLT1B, URB2, ISL2, LDAF1, TIAM1, RACGAP1, RSPO3, ZCCHC24, CDC20, SLC27A6, MED27, TECR, RERE, WDR77, SKP2, NFIC, PRG4, TSEN15, RBBP8, NUDT4, VPREB3, LTA, NSG1, HS1BP3, FAN1

Column: 41467_2024_45902_MOESM10_ESM.xlsx-Tab3_GSEA_GMT_Gene_Set-Unnamed_288
Genes (72): RPL27, METTL2B, GNS, CRTAP, ITPRIPL2, ARAP3, PBLD, ISG15, GPRC6A, UTP4, EGFR, SOCS5, RCN3, PALM2AKAP2, PXK, CDK6, ATP8B4, PRIM2, SLBP, CA10, SLC30A9, CASS4, CACNA1D, MCM2, CBX7, CSNK1A1, DST, ROBO4, INSM2, FN1, DNAAF5, PVALB, TMEM14A, METTL16, CA7, GOSR2, ARHGAP44, CUL9, ABRACL, IGFBP1, HSPE1, FNBP4, HIF1A, RFC1, IPCEF1, STAC, MED30, SNX29, RHEB, SLC39A14, RBM8A, VOPP1, TUBB2A, PLEKHB1, SOCS2, PLCB4, PIAS1, DBR1, CPE, RELA, HSD17B14, TECPR1, CFTR, SELENBP1, SOX4, CTPS1, PRDX4, RHBDD2, ARF4, FARP2, SCYL1, PFDN4

Column: 41467_2024_45902_MOESM10_ESM.xlsx-Tab3_GSEA_GMT_Gene_Set-Unnamed_289
Genes (72): SLC26A9, CKAP5, SPARC, HSPA1L, SETDB1, PRC1, PXN, KRT20, RFXAP, ANKRD17, IDH3A, NOLC1, S100A14, HTATIP2, NUP62, INSM1, HERC1, KCTD2, DNAJC28, PAQR5, CSNK2B, HBA1, DDX19A, POLR2H, G3BP1, SPRED2, VSIG2, SLC38A1, RICTOR, GPD2, SRM, NQO1, KATNIP, MYOG, ARAP1, RCAN1, DLX1, ITGA11, NBAS, CHST2, MEPCE, HSF4, TG, KCNK3, RFT1, HEG1, RAP1GAP2, ZNF429, RHOH, NR5A2, OCIAD1, CEBPD, PDE4B, TAPBP, ECEL1, DCDC2, TFPI, BET1, GPX5, PHLDA1, PSMB2, BAG3, PBK, TPSB2, INSRR, ZEB2, EBP, PSMB6, SENP2, ARX, STAMBPL1, PLXNC1

Column: 41467_2024_45902_MOESM10_ESM.xlsx-Tab3_GSEA_GMT_Gene_Set-Unnamed_290
Genes (70): SLC2A9, RNASE2, NSG2, TRAF3IP2, TNS3, GPX6, DCK, TRMT1, TMOD1, C4orf17, GALT, SUFU, MPO, LYST, CAV1, LSM12, VEGFA, RASSF5, MRE11, PPFIBP1, SNRPF, CSTF1, KRTAP5-2, NDC80, FGB, BUB1, RMI1, RGMB, RAB7B, MPDZ, PDGFC, IQCF1, CLU, PRP4K, HEMK1, PBX1, RCC1, ZDHHC12, IKZF3, TBX1, ARHGEF2, IDI1, MELK, SPSB3, BLNK, HSPA12A, PTEN, USP37, SMPD3, KCNN3, METTL16, ITGA2, TRAF3IP3, LASP1, IER5, COMMD4, CTR9, C11orf58, OPN3, NT5DC1, CLASRP, UBE2C, SRP68, TGFB2, SLC9A6, CMTR1, NBPF11, RCHY1, GPN3, RBPMS

Column: 41467_2024_45902_MOESM10_ESM.xlsx-Tab3_GSEA_GMT_Gene_Set-Unnamed_291
Genes (71): AKAP1, PPTC7, HOXB7, PUM2, BLCAP, INHBE, SLC25A27, CENPU, PCNT, NUBP1, SMPDL3A, SAMD8, RGS4, ANP32E, NAP1L1, RERE, TRIM54, LMNB1, SRPRA, HEXIM1, SKIL, MAST2, CDH13, SUSD2, FOXD3, CLCC1, DEF6, TGFBR2, TXNIP, B4GALT1, BCL11B, GFM2, DYRK3, SLC52A2, RFC2, TRPC4, HSPB8, CSTF2, PDPK1, RNF113A, RNASE6, CCDC107, HYCC1, PRXL2A, PTGDS, RIPK1, MMS22L, ZNF83, PLCXD1, JAG1, NT5DC1, DBN1, ADCY7, DDI2, PCDH17, ATP8B4, COL25A1, ITGA5, SLC35D1, GRK1, LAPTM4A, DHRS3, DCLRE1B, DLL4, PRKD2, NACA, IRGC, RAPGEF3, AVEN, NFIB, HNMT

Column: 41467_2024_45902_MOESM10_ESM.xlsx-Tab3_GSEA_GMT_Gene_Set-Unnamed_292
Genes (72): ZYX, UBE2R2, HIF1AN, REPS2, SNAI1, ATF7IP, ASPM, TLR4, PRELID1, RFX3, EDIL3, SMAD5, SRPRB, RNF126, SLC38A6, H4C9, HIPK1, ISX, APAF1, MOB3A, TGFBR3, PXN, GOLGB1, C3orf70, DCLK2, SRPRA, KCNC4, P4HA1, SCN4A, CSTF3, POU4F1, ACSL3, GAR1, SUSD5, MARCHF9, TTC39A, NCS1, DCP2, NAV1, CAST, ZNF658, CENPO, RFC4, CARS1, PDE4C, PWP1, IDI1, RASL11A, FAR2, PDLIM5, MRPS7, ARL14, CLK2, RNF141, GJB6, DCAF6, SESN3, GRM4, IL1RAPL2, RHOB, ITGB1, PCDH7, MAP3K3, SLC25A44, TAGLN, TMEM139, TMEM59L, GALT, CDKN1A, GPR21, SUSD6, MPHOSPH10

Column: 41467_2024_45902_MOESM10_ESM.xlsx-Tab3_GSEA_GMT_Gene_Set-Unnamed_293
Genes (65): ZNF71, RNF144A, OBI1, TPD52L1, THBS3, PCDH9, CTC1, CBLB, RBFOX2, RHOC, DTWD1, ATP6V0B, ATP9B, SS18L2, RAB3IP, BATF3, RRAGC, IGF1, TRAF7, SEMA3D, CBS, C1orf50, ECE1, NPNT, ST6GAL2, CNOT12, SLC43A2, EHD4, IZUMO2, ZCCHC10, GAS2L3, SMC2, SESN1, MID1, DCTPP1, SYTL2, GRM5, SERPINB2, TRUB1, DOCK10, SEPTIN4, SEMA4F, RFTN1, RHOBTB3, RPS23, CLNS1A, ARFIP1, ITGAV, SWAP70, HIVEP2, SLC35F3, SHROOM3, TDRD1, APOE, MRPL57, ADIPOQ, ITGB4, MISP, CCN2, C5AR2, PLEC, PEPD, MELTF, HPRT1, FMNL2

Column: 41467_2024_45902_MOESM10_ESM.xlsx-Tab3_GSEA_GMT_Gene_Set-Unnamed_294
Genes (68): FERMT1, NOSTRIN, TXNIP, HK1, TAGLN, ST6GALNAC3, SLC7A7, NME2, SLC6A3, DPH5, SSR1, MAN2B1, SLC35A2, RBM47, ZNF516, CDC42, ELAPOR1, FIP1L1, ROPN1L, PCGF5, FAM13A, MRPL18, EIF4A3, DBH, TSC22D3, BCLAF3, ARRDC3, RRAGD, TMEM138, EPAS1, GBGT1, IGF2, TIMP2, OLFM4, MED31, DDB2, CLP1, ITGBL1, DTL, SYTL5, TRPT1, GRM6, ZBTB16, NCAPD2, ANO4, SLC6A8, GSTO1, GRB10, KCTD10, RPAP2, SMARCA2, SPINT2, RXRG, CENPK, CTCF, NUMA1, CFAP74, AQP1, TAS2R16, KCNA10, JAM3, DUSP1, FBXW7, RHEB, METTL5, MAP1B, POLR2B, IGSF11

Column: 41467_2024_45902_MOESM10_ESM.xlsx-Tab3_GSEA_GMT_Gene_Set-Unnamed_295
Genes (67): GRB2, PCOLCE, TOX2, M6PR, JPH2, UBXN8, GPHN, FBXW11, GJC1, E2F5, ERICH1, HSPA8, H2BC1, CLPS, TAGLN, IGF1, RMI1, RBPJ, SLC25A5, NKX2-8, DET1, LRFN2, PPP4R4, DISP2, GSC2, MRPL28, ACR, TMPRSS2, AFG1L, RASGRF1, IGSF3, RUBCNL, DDHD1, TM7SF3, ATP6V1E1, STK25, PPP3R1, GCH1, GREM1, TP53INP1, SCAF8, PCSK2, AFAP1L1, HMGCS1, DLGAP5, TMEM129, MARK4, CERS4, MOB3A, KCNB2, MXRA7, KLF2, USP9X, LCN2, RESF1, TUFT1, BUB1B, SSX4, CTDP1, STX1A, ADH4, STC2, CANT1, SMG6, RRM1, ORAI2, PLIN5

Column: 41467_2024_45902_MOESM10_ESM.xlsx-Tab3_GSEA_GMT_Gene_Set-Unnamed_296
Genes (65): XRCC4, ENTR1, TGM2, TAP2, S100A16, E2F2, EPHB1, GSTA5, ZDBF2, RPF2, HMGN2, MLYCD, TCTN1, SLC27A2, CLSPN, REL, NKPD1, TMEM150A, CDC5L, STAB1, IGSF8, PSAT1, PDGFA, LAMA5, CRCP, NUCB1, STC2, ZNF638, SPTBN1, ALYREF, TMEM131, STX7, TMEM165, H3C3, STX6, DDX18, B4GALNT1, TP63, NT5DC3, HES1, CTDSPL2, MOB3B, PRKD1, AKAP8, SMPD3, ABCF1, EXO1, SERPINH1, KCNG4, PKDREJ, ADAP2, GTF2A2, SYNE4, MRPL38, TFF3, CAD, RRAS, FAM43A, GRPEL1, FN1, SRSF4, MAP3K8, LMNA, ENOSF1, JUN

Column: 41467_2024_45902_MOESM10_ESM.xlsx-Tab3_GSEA_GMT_Gene_Set-Unnamed_297
Genes (65): BMAL2, SENP5, GAB1, CTNNBL1, GPR107, MVB12B, H3-3A, GLDC, RERE, CHI3L1, ANOS1, SEC16A, HBS1L, SF3B2, PRRG2, ENTPD3, RNF187, ECHS1, CCDC14, IL12RB2, FAM43B, TMEM41A, CSTF2T, CSNK2A2, DMRT1, STAG1, LUC7L, DUSP2, WEE1, EFHD2, LGALS12, GTF3C4, CLTC, SYN2, ALOX15, SMUG1, RPIA, S100A4, KCNK10, TXNIP, TOP2A, MRPL4, PAIP1, RNF114, RCSD1, SPDYE2B, ARRB1, BBIP1, DYNLT3, GSX1, TPPP3, IER3, TMEM184C, TTC19, PDLIM1, SSH1, TSC22D3, NFAT5, GLI3, BCL9L, TAP2, NFYC, VGLL2, DAB2, TK2

Column: 41467_2024_45902_MOESM10_ESM.xlsx-Tab3_GSEA_GMT_Gene_Set-Unnamed_298
Genes (63): FOXF1, IL1RAPL1, ARL14, OR6K2, PTP4A3, SNAI2, KCTD10, CTPS1, KIF9, HSP90AA1, CMPK1, OS9, U2AF2, DCLK2, CHRND, UGCG, KANK2, IL16, RPL7, CHMP4C, PLAT, KCNK16, RASA3, SEC24D, TBL3, CCNB2, TRIP4, DDX21, MTHFD1L, SYNCRIP, SETMAR, BCAT1, MFSD1, PTPRE, GTPBP10, OXCT1, MRPL43, S100A6, ECE1, BACH2, MALT1, LILRA1, TMEM259, ANLN, ATF7IP, EPHA3, ARHGEF39, GSX2, EFNA3, PEG3, BMP8A, LENG1, SEC23B, NFE2L2, NEK11, RHEB, CLCN6, PIP5K1C, PDLIM7, ZC2HC1B, STK17B, SFXN5, KCNE3

Column: 41467_2024_45902_MOESM10_ESM.xlsx-Tab3_GSEA_GMT_Gene_Set-Unnamed_299
Genes (64): TWIST1, CDK14, DNAJA4, S100B, CTR9, SYNCRIP, TEKT4, HACE1, GMEB1, BUB1B, AXL, RAB11FIP1, DTWD1, ETAA1, LBR, BCL6, SLC27A1, SERPINF1, TNNI2, IL17D, SURF1, WIZ, STMN1, ZNF721, RPP40, GPC5, CMTR1, GUCA2A, CLDN5, TIMM29, KCNMA1, CGN, SNX10, GTPBP3, CD70, KCNK18, SHMT2, HMGN4, TIAM2, SYNE2, RAB22A, MRPS25, LOC647264, MRPL45, TRIM34, H3C2, RPL7A, HYDIN, SLC46A1, TYMS, C21orf58, SEC24B, STOML2, HEXB, GIT2, DPF1, H2BC3, WNT5B, MEX3C, TPP1, HTR4, TNC, DDX39A, UBE2K

Column: 41467_2024_45902_MOESM10_ESM.xlsx-Tab3_GSEA_GMT_Gene_Set-Unnamed_300
Genes (65): STRBP, SNX6, SIRT2, TLN2, KCNV1, OSCAR, MCM3AP, BCL6, HAMP, DSCC1, CPSF6, NDEL1, SMCHD1, MRPL46, MTCH1, RTP3, GUCY2F, IL6R, PFKFB3, PKIG, LUZP2, GGN, KCNT2, ANXA5, TAGLN3, ANO10, TOX, NUP160, CTBP1, ROS1, FGF21, DDX3X, SLC1A4, RAB25, PGF, NR2F1, GAPDH, IFT81, CPZ, THBS1, PCNT, HSF2BP, RPS6KA5, RIPPLY2, GPHN, TPX2, SCN1B, RNGTT, POGLUT2, S100P, CTU1, SUPT7L, SHTN1, RSPO2, AUNIP, RRM2, HNRNPR, MORF4L2, SEH1L, RALGAPB, CNIH4, DZIP3, NMRK1, MED28, IGF2BP2

Column: 41467_2024_45902_MOESM10_ESM.xlsx-Tab3_GSEA_GMT_Gene_Set-Unnamed_301
Genes (65): KCTD1, BFSP1, MRPS9, KHDC3L, RGS4, RPUSD2, NT5C3B, EPS8L2, PKIB, H1-8, GABRA4, STYX, ARL8B, HAT1, PALMD, HNRNPDL, DDX54, ANTXR2, PPP1CC, NUPR1, CABLES1, CTU2, RIN1, TBCA, CKS2, AGRN, CNN2, NCKIPSD, CIP2A, TP53INP1, TGFBR2, TECRL, SAMD9L, WEE1, RNF24, GHSR, ALLC, PGLYRP2, MRPL53, INPP4B, S100A4, BDKRB2, EZR, UBL3, IPO5, TLCD3B, TSPAN7, FRMD4B, SGO2, IPO7, RNF130, TMC8, LRIG1, RGS18, KCNK4, NBL1, STT3B, SOD1, ABCB8, TBC1D3C, PDCD4, VCAM1, BMP1, FAM3C, USP2

Column: 41467_2024_45902_MOESM10_ESM.xlsx-Tab3_GSEA_GMT_Gene_Set-Unnamed_302
Genes (66): TRIP10, BCL11A, ROCK2, SHB, DEK, COMT, KDM5D, GRAMD4, IL17A, CD58, TOP2A, H2BW2, INTS6, ZNG1A, CACYBP, OSBPL6, ATP6V0E1, DHFR, KIF2B, TET1, PXMP2, DNTTIP1, MSRA, HAUS2, MT2A, MYCN, MRPS14, SLC6A8, BCL2L2, GMPR, DDX43, LOXL2, TMEM154, PTPRR, ARID3A, INPP5F, DYNC2H1, RRP12, SPIRE1, HR, HAUS1, CUL1, ELAPOR1, CNOT1, SH2B3, CNOT9, SCAMP5, FHL2, SURF4, STX7, ZNF277, IGF2BP1, TBCD, GIT2, ADI1, HOXB3, ADARB1, TMED10, EBP, CHRDL2, CPNE5, SP110, PGM2L1, ATXN1, PAPPA2, TP53INP2

Column: 41467_2024_45902_MOESM10_ESM.xlsx-Tab3_GSEA_GMT_Gene_Set-Unnamed_303
Genes (59): TOB1, PCMTD2, SNRPG, NAV2, TSPAN3, IFIT1, CTXN1, ST14, PIK3R1, EXO5, IRF4, IL6ST, SNRPD3, LIPG, NEFL, PDLIM4, KIR2DS3, ZC4H2, PPIF, TVP23B, CUL2, TFE3, MIGA1, GINS4, HS1BP3, DBX2, SPTBN1, RNF38, H2BW1, HEY1, DZIP3, ARHGEF10, ADH1B, JCAD, CALM1, TEX14, SHKBP1, TRAFD1, GYG1, KIR2DL1, TARDBP, TGFB2, COX10, PI3, XPO1, HAUS6, TRAK1, RRM2, CNOT2, TMED3, GLUD1, MRPS24, LHX4, ARRB1, SDC2, TRO, BCL2A1, TBC1D30, RPAP2

Column: 41467_2024_45902_MOESM10_ESM.xlsx-Tab3_GSEA_GMT_Gene_Set-Unnamed_304
Genes (58): PKP1, NPEPL1, MC2R, GRIK1, RXRB, HMGCS1, CWC22, SIK2, HAO1, KIRREL3, CALR, RRP1B, RBBP6, PLXNA1, CNBP, HNRNPAB, TFAP2A, STXBP6, F12, FOXO1, TMEM260, HOXD10, SQOR, MMP1, DTX3L, TBL1XR1, DENND2C, RAB5IF, TMEM106B, ATP1B3, PERP, BRCA2, INSRR, CNOT3, GAGE1, EXOC7, KIR3DL3, RAB35, CEP57, TRIM38, RPRD1A, MRPS34, DUS3L, HDAC8, RASA4, TPCN1, APPL1, NFKBIA, HS2ST1, SRSF7, SEMA4A, SH3GL2, EGFL6, RHBDD3, IRS2, ATOX1, DHPS, BLTP1

Column: 41467_2024_45902_MOESM10_ESM.xlsx-Tab3_GSEA_GMT_Gene_Set-Unnamed_305
Genes (56): FGFR4, LOXL1, VGF, VDAC3, B4GALNT2, BACE1, DEPDC1, RFC5, LIMA1, ITGB1, SART3, AMN1, IRX6, PALLD, RAC2, TXNIP, HCRTR2, TGOLN2, KLF10, SLC60A1, PLA1A, NR6A1, SRBD1, PLIN2, CWC25, RSBN1, KRT75, GLP1R, KLK12, SIK3, ARL4C, IDS, SEMG1, CLTRN, MSTO1, CDC25B, VTI1A, MCCC2, HELLS, BICD2, ADAT3, DNMT3A, COA5, STMN1, TCTN3, NUCLEOLIN, ORC5, PHOX2B, DPY19L3, TTYH3, TFAP2B, FTO, RRS1, MLLT6, HSPA6, HLA-DRB1

Column: 41467_2024_45902_MOESM10_ESM.xlsx-Tab3_GSEA_GMT_Gene_Set-Unnamed_306
Genes (56): MRTO4, ADA2, TFF3, DEPDC1B, ACAD8, SPRR1B, BLCAP, TBL3, IFT25, ATP6V1A, SAMD4B, ACYP2, RANBP9, PARP4, SLC39A6, KLK9, ZNF658, TEF, MRPL23, PLA2G4C, AKT1, COA7, ID2, ABHD3, SIPA1L2, RNF126, HGS, CDC50A, HDGFL1, SLC44A1, CWF19L2, LAMB1, CMTM6, SERPINA1, EGR4, MCM6, MTG2, DNAJA2, ZNF177, RPL37A, PXN, RTN4IP1, SRRM2, FLCN, CRYGB, COL27A1, SF3B2, EEF1A2, KLF7, TRO, CD59, ESPL1, ISG20, DHH, EEA1, MYOD1

Column: 41467_2024_45902_MOESM10_ESM.xlsx-Tab3_GSEA_GMT_Gene_Set-Unnamed_307
Genes (58): PLCG2, IFT122, MRPL20, COASY, KCTD10, STEEP1, CALB1, GABRP, SATB1, ADGRB2, MED13L, VPS35, IRX3, SIPA1L3, HHLA1, HAO1, DLX2, RAB31, SSX2IP, TSHZ1, CSGALNACT2, RPL18A, TROAP, PIPOX, SMPDL3A, TMEM37, PTX3, ISM1, GK, GNG3, CARNMT1, ARPP19, BRINP2, MRPL57, KLHL4, HYAL1, PURA, SLC68A1, TRIM26, TMEM80, PAGR1, HK2, TET3, SMARCA4, SLC8A1, ITSN2, KRT2, RUSC1, SERPINB10, ANP32B, DHFR, TMEM14B, TLE4, MAGEF1, MVK, AP1G2, DENR, SCYL2

Column: 41467_2024_45902_MOESM10_ESM.xlsx-Tab3_GSEA_GMT_Gene_Set-Unnamed_308
Genes (56): ABCA1, PNOC, ELK3, SEMA5A, SFT2D3, SLC71A1, PTPMT1, STRBP, KRT25, ST3GAL1, RUVBL2, NCOR2, BIVM, YWHAQ, HLCS, ANKRD18A, MAGED1, PTMA, DCTN4, TBX2, KRT18, SEMA3B, RNF11, WEE1, MAPK6, COPA, PCM1, SKA3, EHD2, NR4A2, PHC2, CILK1, ENPP2, TSPYL2, TFRC, KLHDC1, THUMPD1, ODF2, STRN, COG1, CYCS, GRK5, MPV17L2, RBM38, MYBBP1A, KDM1A, CCDC50, MTPAP, GALC, TMEM87B, ITGA7, HMMR, H2AC1, CYP1B1, DHX15, OSBPL2

Column: 41467_2024_45902_MOESM10_ESM.xlsx-Tab3_GSEA_GMT_Gene_Set-Unnamed_309
Genes (57): DAD1, IDH3A, HAND2, SH3BGRL3, STK10, JPT1, TPGS2, HMGB1, ASCL1, EXOC7, ITGA9, ERI1, COPA, HNRNPA3, CD47, ABHD17C, NACC2, GNAS, SPICE1, RMND5A, EIF4G1, PGD, DHX33, TM4SF4, KRT8, SART3, COG2, PRKAR2A, DOCK1, CDK2, PODXL, MYO18A, GSDMB, GCNT2, SHB, MTBP, SSTR2, THSD7B, EFNA1, MYC, MSANTD2, MRPS2, SKP1, H2BC1, KRT26, FGF13, ADRA2C, SCARB1, SBF2, AOPEP, TRA2B, PGAP6, DCX, JUND, DCLK1, ZNF335, TSPYL4

Column: 41467_2024_45902_MOESM10_ESM.xlsx-Tab3_GSEA_GMT_Gene_Set-Unnamed_310
Genes (56): UTRN, VDAC3, TUBA4B, ITGAX, TNFRSF19, SIGLEC10, TMEM106C, PLEC, KRT80, VPS26A, LTB4R, STEAP3, ALAS2, COG3, KRT28, GIPR, KMT5B, NFAT5, DAP, SCLT1, HPSE, HMMR, TMEM132B, IDS, RRBP1, ZNF91, GLRX, SCRIB, GASK1B, TCEAL9, MMP1, H4C7, NAA10, SLAIN1, FBXO21, REPS2, CSGALNACT1, RSF1, NUP188, TLK2, DHX8, DAP3, H4C1, TEX30, PPFIA3, ZFYVE16, MRPL58, KLHL21, TM9SF3, STRN, PGS1, NBPF10, HINT1, GCH1, NUAK1, MED13L

Column: 41467_2024_45902_MOESM10_ESM.xlsx-Tab3_GSEA_GMT_Gene_Set-Unnamed_311
Genes (57): SLC25A3, SEH1L, SPATS2, PSMB5, CHD7, TOLLIP, ASH1L, MCM7, IER3IP1, PPP1R14A, JADE3, TMC6, INKA2, PRKCE, KPNA4, FOS, ZMYM1, COG4, ITIH5, AP5M1, SDHD, DICER1, KIT, PLSCR1, HDAC9, CDO1, MAGEA12, HPGD, SIGLEC12, NAA38, GULP1, RECQL, DARS1, JPT1, CREBL2, STX11, SGMS1, CHCHD7, SIDT1, SSB, LTBP2, LRPAP1, EVL, FKBP9, CPE, SLC15A4, F2RL2, SEMA4B, KRT33A, IFIH1, DENND11, KRT81, TUFT1, HMX1, COL5A2, FOXD4L3, MICAL1

Column: 41467_2024_45902_MOESM10_ESM.xlsx-Tab3_GSEA_GMT_Gene_Set-Unnamed_312
Genes (58): SEC23A, DIDO1, GBX2, RNFT2, SIGLEC14, SYN2, SWAP70, CCN1, CENPE, RECQL4, BMP2, ITPK1, CLTRN, FARP1, TMEM47, SENP3, DARS2, NAA50, DTX4, UBE2H, ACP7, TTLL12, TSHZ2, USP15, PRELP, CDK19, MTA3, MAN1A2, ACTR2, C6orf15, IFFO1, TSPAN9, ARHGAP29, SCAPER, TMEM183A, HNRNPC, VPS4A, PIH1D1, SHTN1, GNG12, LAMA3, TPD52, DIAPH3, COG6, UBA2, TGOLN2, STX2, KIF4A, TMSB15A, HOXD12, IRS1, KRT35, GNA13, HOXB1, SLX4, STOM, PSMD8, GPR155

Column: 41467_2024_45902_MOESM10_ESM.xlsx-Tab3_GSEA_GMT_Gene_Set-Unnamed_313
Genes (53): PCSK7, TADA2B, WFDC8, AIFM2, MRPS16, ZCCHC3, IFI27L1, EFNA5, KRT36, ACKR1, RWDD3, SERTAD4, DBR1, HNRNPM, MED7, COG8, CYP2A6, RNF128, PREX1, TRH, FGF2, DIMT1, LANCL2, IRAK1, ITPKB, YWHAZ, LAMB2, WWOX, RAN, ILF3, NR6A1, TNFAIP1, ST3GAL2, FBRSL1, GSX2, TXNRD1, NAMPT, MGST1, PRDM1, SYCP2, DCP2, SEL1L3, TMEM201, HOXD12, TFDP1, TRIM25, MAGEB2, SLC38A1, AMER2, UBXN4, CENPU, MYLK, GFI1

Column: 41467_2024_45902_MOESM10_ESM.xlsx-Tab3_GSEA_GMT_Gene_Set-Unnamed_314
Genes (57): TOX3, NOL7, FGF1, ABCB8, SF3A3, SIGLEC6, IFI30, COPA, TCTN2, CPA1, FERMT1, RRP1B, VCL, SMC4, RBM14, NDUFAB1, POLE, PRKCB, DKC1, YIPF5, ZER1, SEMA3F, SIX2, SLC30A4, TMEM214, HSPA1L, SLC18A3, TLR6, XPO1, CSF2, SRBD1, HNRNPU, MYH6, CHD3, ANKS1A, ACTA1, NAPA, SYCP2L, ATP10A, TCEA2, ARHGAP6, DCAF7, DUSP19, LYPLA2, LAMB3, FOXO6, TRIM52, HRG, NEU1, SPICE1, KRT37, THAP1, EEF2K, TMEM50A, SLC16A7, IFI44, IVNS1ABP

Column: 41467_2024_45902_MOESM10_ESM.xlsx-Tab3_GSEA_GMT_Gene_Set-Unnamed_315
Genes (54): LPCAT3, TMEM38A, KAZN, HK2, HNRNPDL, CEBPD, TAX1BP1, VGLL4, ELP1, HRH3, SF3B3, IL1R2, TAB2, ZBBX, PDE4DIP, MIF4GD, SEMA3G, NUP58, PLOD2, UQCRC2, PRKCA, TRMT112, LETM1, HBA1, LEP, TBC1D9, SMG7, IFIH1, ABCC4, SIGLEC8, DHRS12, CIAO3, DCP2, PRR5L, LBH, SEMA4D, KRT38, ATF7IP2, BET1, TPTE2, BIK, CXADR, RPUSD4, TAF12, GCSH, ASS1, FHL5, DLAT, TOM1L1, MT1A, LAMC1, EGR2, COPB1, DCTD

Column: 41467_2024_45902_MOESM10_ESM.xlsx-Tab3_GSEA_GMT_Gene_Set-Unnamed_316
Genes (54): RSRC2, VIM, HSFY1, CDC45, CXXC4, LMO1, CYP2D6, COPB2, HOMER1, PALMD, PHLDA2, NLRC4, SPRY2, RASEF, PRSS35, NAPG, TRNP1, NR3C1, SNW1, LAMC2, SESN3, LSM7, TMEM39A, LHX9, RABGEF1, BPHL, SKA3, IFIT1, TFAM, SKIL, TOPORS, IDH1, NARS1, EFNB2, CKAP4, KBTBD11, DIAPH1, IRAK4, ACACA, KRT40, ELP2, CD276, DCPS, MPP3, PABPC4, VASH2, MNAT1, MASTL, TBC1D13, SNAI1, GRID1, LASP1, PTPN11, STMN1

Column: 41467_2024_45902_MOESM10_ESM.xlsx-Tab3_GSEA_GMT_Gene_Set-Unnamed_317
Genes (54): NEDD9, IFIT2, SETD7, KRT4, DCTN1, NIPAL3, COPE, NAT10, ACVR1B, MON2, AHSA1, PSMD9, DUSP3, CMTM3, BRINP2, KCNAB2, PRR5, FANCF, SPRY1, TSPAN1, PEBP1, RESF1, LAPTM5, TCP1, MGARP, BMP1, PSTPIP1, ITM2A, TIPIN, MRPL57, TMEM98, WIPI2, BCL2L13, NABP1, BAG3, HSFY2, SEPTIN10, TRIM36, QSOX1, SLA2, HS3ST2, GNG11, SNX9, CYP17A1, SFXN2, FASTKD4, TMEM42, ATG9A, HPGD, TUBA4A, SRM, KRT71, FXR1, ARHGAP26

Column: 41467_2024_45902_MOESM10_ESM.xlsx-Tab3_GSEA_GMT_Gene_Set-Unnamed_318
Genes (55): PNN, PTGDS, SORT1, RTL4, FNTA, ITGB1, CLIC5, KATNIP, TSPAN3, XKR4, NDC1, UCN, TREX2, SLC9A3, ARK2N, TRIM41, MBTPS2, LASP1, NCBP1, EIF5AL1, ZNF302, HTN3, DNAJC3, XRCC6, SFXN4, RUNX1, DCTN2, TGFB1I1, HPRT1, SNAP23, SLC6A8, ALDH7A1, EVI5L, BUB1, TRIM37, CCDC91, MATN2, SLAMF8, IQSEC1, FEM1B, KCNS1, TET2, BDP1, ALDH3A1, HS6ST2, COPG1, ARHGAP8, TCEANC, SERPINI1, EPB41L5, KRT73, SSX3, IFIT3, DLGAP5, SFMBT2

Column: 41467_2024_45902_MOESM10_ESM.xlsx-Tab3_GSEA_GMT_Gene_Set-Unnamed_319
Genes (56): TRPV1, FGFR2, GOLGA1, SMG7, TMEM184B, USP6NL, FMOD, HTR1A, IGFBP6, PCMT1, BPY2, KCP, LAYN, LTBP2, HMOX2, PLAT, ATE1, HPS1, YIPF2, KIAA1143, GSTT1, CXCL3, HOXB8, SLC15A3, ATP7A, CSMD3, SIX4, FTL, NCBP2, PRR5-ARHGAP8, MRFAP1L1, LSG1, TAF9B, MPHOSPH9, MARVELD3, RBSN, KIF20B, MRPL24, PTGER3, TCF19, SGO1, GCLC, LSM3, EMC4, DCTN3, TSPAN3, KITLG, ATAD3B, KRT74, METTL13, DNA2, ZNRD2, ZDHHC20, ZNF8, COPS2, NEDD9
